Source: Rummagene, which extracts columns of genes from supplementary tables. Genes are given as human symbols even where the study used another organism, and not in the table's order.

Genes (9): BCL2, BCL2A1, FAS, IL6, LDLR, LIPE, LPL, MTTP, SCD
Column: main.nxml--Gene_name
Caption: and genes expression. Primers were designed using online Primer 3 and are shown in **Table 3**  The primers for quantitative real-time PCRFASACC-1SREBP-1HSLLPLSCDMTTPLDLRVDLRTNF-αIL-6Bcl-2Beclin-1Caspase 3Caspase 8β-actin

Paper: PMC9061633
